Gene lists read by software from the paper's tables and supplementary files (Rummagene). Names were converted to human gene symbols, whatever the organism studied; row order is not kept.

Genes (499): CFI, TLR6, LTBP1, EPCIP, RNF175, OR52L1, SLC39A6, STEAP2, GCC2, FAM149A, MYO3B, ZBTB8A, SYDE2, SLC9B1, C8orf48, EFCAB5, TBXAS1, PKHD1, PDCD1LG2, HEMK2, DBT, OR1N1, AKAP3, MAST2, OR5B12, MLH3, LGALS16, ARAP2, PRAMEF1, DYNC2I1, ALS2, NBEAL1, GUCY2C, TANC1, PLA2G4A, NUP153, HIVEP1, BCO2, GALC, WASHC4, TAS2R42, MCPH1, EVI5, METTL25, NR1D2, SNX19, BRCA2, SYTL4, PDLIM5, PTPN22, TRNT1, ADH6, ZNF347, ANKAR, PDE1C, TASOR2, F5, KLRD1, GEN1, ZNF665, TC2N, KDM3B, CCDC198, KIAA0586, KLRC3, IQCH, FREM3, OR5T2, IREB2, DNAH7, PRC1, CFHR4, STX2, CHD1L, DNAH9, TTC21B, GSTA5, MALRD1, DNTT, TAS2R8, NAALADL2, ENPP2, RYR3, PSME2, GOLGA1, LCA5, TMEM182, PAGE2, PPL, NGEF, EXPH5, IFIT2, ACP6, SMC5, SEMA6A, FAT1, POLQ, FNIP1, ZNF33B, PARP4, TNFRSF17, TMCC1, C1orf105, RTTN, CENPN, ENTPD6, FAM186A, BIRC6, ANGPTL5, ABHD1, USP45, SHOC1, OR5D13, NSUN7, C14orf39, FAT4, LIPC, NETO1, AIRIM, ADAM28, RMDN2, CCNA2, PKD2L2, ZNF681, CD163L1, DTHD1, TTC4, TAS2R10, CASP12, GC, NRP1, METTL4, FARSB, AKAP9, HEATR5A, SETD7, OR1L6, AFF3, CCDC148, APOB, SDHD, ZFP62, TAF1B, ADARB1, QSER1, KANK4, DNAI7, CEP295, PPFIBP1, HECTD1, LY96, OR6C65, OVCH2, ZSCAN2, MGAM, EVC, GPAM, BTBD8, CDC20B, ASH1L, SYNE2, TRDN, NUDT7, ITGAV, CKAP2L, CENPC, TRMT9B, MYOT, DOCK5, MIA3, CFAP69, EXD1, WDSUB1, TECTA, SLC25A52, SORBS1, RNF149, OR6C4, C3orf52, LYPLAL1, COL6A5, BRWD3, TBCK, ZNF143, C7orf57, IMPACT, ZNF155, HTR2A, RIF1, CABS1, OR14A16, SLC12A1, MMP27, ASPM, DTL, SLC11A2, SPECC1L, CATSPERT, SYNE1, MTF2, ADH4, CLEC1B, ZNF214, CCDC7, CEP126, CFAP44, CYP20A1, NOX4, DBX2, BOD1L1, MDN1, BRD8, DPP10, NEIL3, CLCN3, ZNF440, BTLA, ZNF529, MYEF2, C18orf63, CDK7, ADGRV1, ZNF318, SLFN11, CUBN, C1orf141, SEC14L1, TTC39B, SLC22A24, SLC10A2, MS4A13, DMD, R3HCC1L, DSG4, INTS2, CRYBG1, C4orf36, OR5F1, TMPRSS7, FBXL13, IQGAP2, DTD1, COL4A3, EBLN1, MARK3, PCLO, ATRNL1, PTCHD3, PEX2, KICS2, ASNSD1, ARMC9, ATP7A, C2orf80, CCDC102B, CPA3, SPTA1, TMPRSS11B, MCF2L2, CR1, VBP1, MYO5B, IFNK, SLC5A3, SLC30A9, F2RL1, GLYAT, LRRC8C, CACHD1, CEP55, DDX60L, CGNL1, CDH13, ENPEP, COL4A1, RAB11FIP1, PRR4, PIKFYVE, EML4, CFAP91, HKDC1, SLC12A8, UNC13C, CR2, OR52A1, MFN1, SPMIP2, PRMT3, ZNF518B, MIPEP, BRWD1, PRIMPOL, FOCAD, PNN, NAT10, MTUS2, NAPEPLD, ACAD11, NEMF, ATP8B1, LIPI, WDR87, MRPL39, DNAH6, APOL3, OR14I1, TRPM1, ATM, MTMR7, ZNF607, CCDC178, CLCN1, CALCRL, MPP4, TEK, TSHB, NEFM, ASAH1, COQ3, PELO, PPP1R3A, A2M, EIF2AK4, NEB, TLR5, EXO1, MORC1, OR1Q1, UGT2A1, SORL1, CSNK2A3, TIPIN, ATAD2B, NWD1, CFAP299, MAP3K4, LAMA3, C10orf120, F13B, USF3, ZBED11, HADH, OPTN, IL20RA, FAM114A2, AGA, SUMF2, CD180, ZMAT1, FAM81B, HEXA, GZMA, UGT8, FBXO47, ADAMTS19, TCHH, GPR19, PNLIPRP3, ZCCHC4, MPP7, MAP7D3, FAM91A1, THAP9, TMEM225, NID2, TPTE2, AKR1B10, AGBL3, PAN2, TRAPPC8, FRAS1, FAM184B, BBS2, ZNF404, ABCA6, TVP23B, OR5W2, BMP3, COG3, SENP8, NLRP11, TMEM81, PPFIBP2, OR1L8, REP15, USP24, PDPN, OR4L1, NMUR2, FN1, TRMT5, ECHDC3, MMS19, KLRC1, OR8H3, OR8H2, SMC1B, RNF213, KMT5B, DCHS2, ZNF519, KPNA1, ALG10B, ATP11C, CERS3, PPEF2, HEPHL1, SLC26A2, MBD3L1, LRCH1, GALR1, TTN, HTATIP2, TCF4, TAS2R31, UNC13A, NAV3, FPR1, ZNF138, CLEC12B, VNN2, C5orf34, PPP4R3B, CHEK1, HPS4, KLHL5, KIAA2012, MOCOS, LRTM3, UTP20, NUGGC, LCP1, TIMD4, USP37, RPS6KA2, IRAG1, WDR17, RNASEL, HSF5, ETFDH, RWDD3, ADAM32, TCIM, ABCA13, GUCY2F, RB1CC1, WDR76, OR8S1, TBC1D32, ZNF221, ARSD, NLRP14, CLCA1, OR4C16, SFI1, OR10J1, CHL1, DSTYK, NUP205, ADGRG6, WDR72, ZNF675, RIT1, BCL2L15, RFX7, CKAP2, TJP2, TNFRSF10A, SLC15A5, IFT88, OR4C13, SRRD, ARHGAP29, CFAP221, FRMD4B, MTUS1, FAT2, IYD, HSD17B11, ABCA12, PHIP, TRIM36, PDCD4, ITGB3BP, ABCA9, C8B, COL3A1, NAT2, ABCC2, FAM240A, BANK1, METTL2B, HFM1, CCDC66, OR2L8, MGAM2, CLHC1, MYO5A, PATJ
Column: DataSheet1.xlsx-TableS11_nsSNPs_non-ref_RD5-Unnamed_6
Caption: Click here for additional data file

Genes (492): CHD1L, HFM1, IYD, TPTE2, OR9G9, SNX19, NOX4, ABCA13, C2orf80, CR2, DNAH9, MIA3, IFT88, PCLO, PNN, CKAP2, ATAD2B, KLRD1, CCDC148, TANC1, TRMT9B, PRIMPOL, NUP205, TC2N, ZNF138, EPCIP, PPP4R3B, HEATR5A, ARMC9, TRMT5, ABCA9, TCHH, OR8S1, PPP1R3A, PRR4, CEP55, RIF1, CATSPERT, EXPH5, ADH4, TTN, ALG10B, MLH3, LYPLAL1, FAM81B, PELO, EBLN1, RNF149, DSG4, TAS2R31, AKAP3, ITGAV, SLC39A6, NAV3, ATP8B1, HIVEP1, SDHD, EVI5, BANK1, GSTA5, COQ3, BBS2, OR8H3, FPR1, LRRC8C, IREB2, COL4A1, SMC5, MRPL39, MGAM, FAT4, LRCH1, EIF2AK4, SHOC1, MTUS1, PAGE2, LCP1, ABHD1, ZBED11, MS4A13, COG3, MMS19, BRWD3, MPP4, IMPACT, TASOR2, ACP6, EFCAB5, CLHC1, TAF1B, CCDC178, THAP9, FBXO47, ZNF214, IFNK, MOCOS, FAM186A, SORBS1, NAPEPLD, CDK7, AGBL3, LCA5, NUGGC, MTF2, RNF175, DBT, CYP20A1, ARSD, UNC13C, HTATIP2, EXD1, DPP10, ZNF33B, PDPN, OR5W2, ADH6, TBC1D32, FAM91A1, IQCH, CUBN, REP15, ANGPTL5, NMUR2, FAT1, ABCC2, FREM3, LIPC, PKD2L2, NSUN7, POLQ, ATM, AFF3, BIRC6, OR2L8, ZNF347, SLC15A5, A2M, CFAP44, APOL3, SLC25A52, WASHC4, USP37, TRNT1, PNLIPRP3, F13B, BCL2L15, RFX7, ARHGAP29, C10orf120, SLC9B1, RAB11FIP1, PSME2, PRMT3, TNFRSF17, CHL1, DDX60L, ZNF143, TJP2, SRRD, DSTYK, GOLGA1, ACAD11, C8B, SEMA6A, STX2, PDCD4, UTP20, ZNF404, GUCY2C, PDCD1LG2, TAS2R42, TMPRSS7, PATJ, TCF4, MAP7D3, CEP295, USP45, ETFDH, MTUS2, DTD1, TMEM81, ENPP2, HSD17B11, TMPRSS11B, SPTA1, DYNC2I1, RPS6KA2, BRCA2, USP24, VNN2, AKR1B10, KDM3B, CCDC7, TCIM, AKAP9, GALR1, NUDT7, COL4A3, AGA, FARSB, NWD1, IL20RA, HADH, C1orf105, HSF5, FRMD4B, PDLIM5, OR52A1, CR1, IQGAP2, OR1Q1, COL3A1, SLC5A3, BCO2, C8orf48, ZNF519, ADGRG6, CLCN1, SLC11A2, TRIM36, INTS2, SPECC1L, ARAP2, DMD, ASNSD1, SFI1, OR5T2, ADAM28, NEFM, CHEK1, LRTM3, MDN1, OR6C65, HEPHL1, ZNF518B, TRDN, PRAMEF1, TIPIN, TECTA, CSNK2A3, OR52L1, PPFIBP1, FNIP1, TTC4, DNTT, CENPC, CLEC1B, ASPM, PPL, ASAH1, GUCY2F, KMT5B, GPAM, TVP23B, PRC1, KPNA1, ZMAT1, ADAMTS19, WDR72, UGT8, DBX2, OVCH2, PTPN22, NAALADL2, NEB, TEK, BRD8, DTL, KIAA0586, PPFIBP2, KLRC1, TSHB, ASH1L, NETO1, WDSUB1, FBXL13, C1orf141, NLRP14, CFAP69, R3HCC1L, ALS2, PKHD1, NBEAL1, NEIL3, PLA2G4A, WDR87, CABS1, SLC30A9, DCHS2, ABCA12, SORL1, PPEF2, TAS2R10, RNASEL, CALCRL, RMDN2, ABCA6, C18orf63, PIKFYVE, FAT2, EML4, SUMF2, NEMF, LAMA3, MYOT, ADARB1, MIPEP, LIPI, C5orf34, TLR6, CACHD1, CPA3, STEAP2, C4orf36, MFN1, NUP153, ZNF607, BMP3, GC, MMP27, ZBTB8A, KANK4, FAM114A2, OR5B12, TLR5, TMCC1, TRAPPC8, COL6A5, OR1L6, SYNE2, CFAP221, CCNA2, RTTN, RYR3, MYO3B, EXO1, SYNE1, BTLA, PEX2, ATP7A, METTL4, METTL25, ITGB3BP, OR5D13, PTCHD3, SLC12A1, GCC2, OR5F1, CGNL1, KLHL5, CKAP2L, BRWD1, NUCB2, NRP1, OR6C4, CASP12, ZNF675, TIMD4, ZNF529, MPP7, HECTD1, USF3, OR14A16, CDH13, CFAP91, CCDC198, TMEM225, OR10J1, PDE1C, CD180, NR1D2, ENPEP, HEMK2, ANKAR, UGT2A1, SPMIP2, LY96, ZCCHC4, RNF213, SYTL4, GEN1, CEP126, ZNF221, NGEF, NLRP11, ENTPD6, MCF2L2, IFIT2, CLEC12B, DTHD1, FRAS1, IRAG1, NID2, F5, RIT1, SEC14L1, CDC20B, PAN2, MTMR7, UNC13A, OR4L1, GPR19, PARP4, CFHR4, OPTN, ATP11C, DNAI7, SMC1B, CERS3, VBP1, SLC10A2, ADAM32, CCDC66, WDR76, MBD3L1, SLC12A8, TBCK, QSER1, OR1L8, MYO5B, ADGRV1, FN1, MYO5A, SLC26A2, ZSCAN2, SENP8, CCDC102B, SLFN11, GZMA, DNAH6, TBXAS1, C14orf39, CFAP299, FAM149A, HTR2A, CD163L1, SLC22A24, NAT10, TMEM182, TTC21B, SYDE2, ECHDC3, OR14I1, BOD1L1, MCPH1, C7orf57, LTBP1, FOCAD, FAM184B, ZNF155, ATRNL1, TTC39B, MYEF2, OR1N1, KICS2, CLCN3, C3orf52, ZNF681, GLYAT, ZNF665, MAST2, HEXA, PHIP, METTL2B, CENPN, DNAH7, APOB, NAT2, RB1CC1, CLCA1, OR4C13, KLRC3, TNFRSF10A, HPS4, MARK3, ZNF318, OR4C16, MAP3K4, GALC, CFI, TRPM1, BTBD8, WDR17, ZNF440, OR8H2, F2RL1, LGALS16, TAS2R8, HKDC1, ZFP62, MORC1, EVC
Column: DataSheet1.xlsx-TableS11_nsSNPs_non-ref_RD5-Unnamed_9
Caption: Click here for additional data file

Genes (485): EFCAB5, TRAPPC8, BANK1, HIVEP1, DTD1, PIKFYVE, ZFP62, AGA, COL6A5, EXPH5, GUCY2C, CCNA2, RNF213, ALG10B, TCHH, HEXA, NAT2, APOB, TNFRSF17, TVP23B, UNC13C, PRMT3, FBXL13, THAP9, DYNC2I1, MIA3, PATJ, BCL2L15, PKHD1, TRMT5, IQCH, FPR1, MYOT, CCDC148, TAS2R42, FRMD4B, OR1L8, MPP4, KANK4, TRIM36, OR5W2, SLC39A6, HPS4, LGALS16, ANKAR, TBCK, SPMIP2, C14orf39, DSTYK, CSNK2A3, SORBS1, NID2, NAPEPLD, HSF5, GC, ZNF519, BIRC6, KPNA1, ADGRG6, ZCCHC4, KDM3B, METTL2B, EIF2AK4, GALR1, QSER1, NUDT7, IRAG1, GLYAT, WDR87, PARP4, SUMF2, OR8H3, ZNF155, MIPEP, NEMF, REP15, WDR17, ZBED11, TRPM1, PAN2, PDPN, LRRC8C, CKAP2L, CERS3, SENP8, CABS1, STEAP2, ADH4, CKAP2, CLEC12B, OR52A1, CDH13, DOCK5, RNASEL, NBEAL1, LIPC, BRWD3, NUP153, CACHD1, CFAP44, OR9G1, PRC1, TMEM225, COL4A3, DBX2, TCIM, MALRD1, TCF4, MTUS1, TLR6, BRCA2, SPTA1, DNAH7, FRAS1, VBP1, PELO, ADARB1, COL4A1, LYPLAL1, FAT4, CEP295, C3orf52, LRTM3, C8B, CLCN3, CR2, C2orf80, KMT5B, HFM1, HTR2A, NRP1, CPA3, AKAP3, HKDC1, HSD17B11, SLC30A9, COL3A1, NLRP14, ZNF214, CGNL1, LCA5, CFAP69, PRR4, PTCHD3, CHL1, BRWD1, ABCA6, F2RL1, EBLN1, TSHB, ENTPD6, C1orf141, ARMC9, TLR5, SMC1B, TECTA, OR1L6, RFX7, KLRD1, TIPIN, WDR72, C5orf34, NUGGC, ITGAV, ERCC5, UTP20, ALS2, CEP55, SLC9B1, CR1, GPR19, GZMA, OR4L1, ABCA9, ABHD1, ASNSD1, A2M, OR14I1, MOCOS, ABCA13, RIF1, ARAP2, NEIL3, CRYBG1, NEB, SLC12A1, TAS2R8, ADGRV1, NAT10, TRMT9B, R3HCC1L, COQ3, SYDE2, PHIP, C10orf120, RNF149, DNAI7, OR5T2, DTL, MS4A13, MCPH1, F5, MCF2L2, OR5B12, ATRNL1, NGEF, FARSB, MBD3L1, SFI1, ADAM32, OR8H2, OR6C4, RB1CC1, DSG4, MARK3, PPFIBP1, FOCAD, HTATIP2, KICS2, ADAM28, CD163L1, USF3, TAF1B, MMS19, EXO1, FAM81B, DTHD1, TEK, LIPI, CCDC102B, PSME2, ZNF404, EXD1, ZNF529, DBT, FN1, CEP126, POLQ, HEPHL1, ZSCAN2, CCDC66, NUCB2, UNC13A, MGAM, C4orf36, KLHL5, NWD1, CUBN, NR1D2, MPP7, FAM91A1, CLCA1, PPFIBP2, ABCC2, IQGAP2, MYEF2, SLC26A2, ASH1L, PPEF2, NAALADL2, TAS2R10, MTUS2, MLH3, ASAH1, TTC39B, GOLGA1, ATM, NAV3, METTL4, PCLO, USP24, C18orf63, AKAP9, ZNF138, CLHC1, IMPACT, SYTL4, EVI5, SLC22A24, TTC21B, PDCD4, NUP205, AKR1B10, PNN, TIMD4, SDHD, UGT8, SMC5, GPAM, GEN1, CHEK1, ADAMTS19, ZMAT1, TNFRSF10A, DCHS2, IFT88, ACAD11, F13B, MAST2, BTLA, BCO2, OPTN, AFF3, ARSD, WDR76, EPCIP, CALCRL, TANC1, PAGE2, ENPP2, OR14A16, COG3, WASHC4, OR4C13, CD180, GCC2, BMP3, RMDN2, DDX60L, SRRD, WDSUB1, SNX19, PNLIPRP3, ENPEP, FAT2, FAM149A, NOX4, TRDN, ATAD2B, ITGB3BP, MYO3B, SLC15A5, LCP1, C1orf105, NSUN7, LY96, SLC25A52, CFAP221, ECHDC3, ANGPTL5, OR5F1, ZNF681, DNTT, CFI, MAP3K4, ZNF33B, IL20RA, CDC20B, MMP27, GUCY2F, SETD7, PPL, SEMA6A, TMPRSS11B, FAT1, MDN1, MYO5A, CCDC198, HEATR5A, IREB2, TMCC1, BRD8, ATP11C, ZNF318, OR1N1, INTS2, KLRC1, MORC1, AGBL3, IYD, TAS2R31, RWDD3, ZNF675, TBC1D32, ZNF347, GALC, PPP1R3A, CFAP91, RYR3, ADH6, TASOR2, LTBP1, CCDC178, SHOC1, BBS2, DPP10, SLC11A2, CENPC, FREM3, IFNK, CFHR4, USP37, CENPN, STX2, CATSPERT, ZNF221, SEC14L1, C8orf48, MAP7D3, MGAM2, OR1Q1, HECTD1, RTTN, PDE1C, PRAMEF1, USP45, HEMK2, APOL3, OR52L1, TMPRSS7, FNIP1, FAM114A2, TPTE2, VNN2, SORL1, ZNF518B, CDK7, DNAH6, NMUR2, CYP20A1, RIT1, AIRIM, CLEC1B, TC2N, OVCH2, PLA2G4A, LRCH1, ATP8B1, SLFN11, CHD1L, SLC12A8, MFN1, ATP7A, OR10J1, TMEM81, HADH, TRNT1, SLC10A2, NETO1, ARHGAP29, GSTA5, EVC, SYNE2, PEX2, MTMR7, MYO5B, MTF2, NLRP11, OR6C65, PRIMPOL, FBXO47, ASPM, NEFM, DNAH9, FAM184B, ABCA12, METTL25, TBXAS1, PKD2L2, RAB11FIP1, KIAA0586, CFAP299, ZNF143, CLCN1, ETFDH, LAMA3, PDLIM5, SYNE1, MRPL39, ZNF665, EML4, IFIT2, TMEM182, PDCD1LG2, TJP2, TTN, SPECC1L, BOD1L1, FAM186A, DMD, RNF175, ZNF440, ACP6, PTPN22, C7orf57
Column: DataSheet1.xlsx-TableS11_nsSNPs_non-ref_RD5-Unnamed_12
Caption: Click here for additional data file

Paper: PMC9309552 (part 2 of 2)
